Gene lists read by software from the paper's tables and supplementary files (Rummagene). Names were converted to human gene symbols, whatever the organism studied; row order is not kept.

Genes (8): ENTPD1, IL7R, CXCR3, CD4, CD44, CD69, SELL, PTPRC
Column: 41541_2025_1131_MOESM1_ESM.pdf-2-Antigen

Genes (5): CD4, CD44, IL2, PTPRC, CD8A
Column: 41541_2025_1131_MOESM1_ESM.pdf-5-Antigen

Paper: PMC12032097
